Paper: PMC5390115 (part 1 of 38)
Source: Rummagene, which extracts columns of genes from supplementary tables. Genes are given as human symbols even where the study used another organism, and not in the table's order.

Column: mmc6.xlsx-DE_LISTS-Unnamed_0
Caption: genes (higher expression on TCP) were predominantly associated with the cell cycle and mitosis (**Table S5**)  Table S5. Differential Gene Expression for Cells Cultured on TCP Surfaces, in 2D, or Encapsulated in PEG Hydrogels, in 3D, Related to Figures 4 and 5
Genes (20): ACKR3, ADM, APOLD1, AQP1, AURKB, BIRC5, CDC20, COL15A1, CXCR4, DHCR24, FOXM1, HPGD, PDGFA, PLK1, PTPRM, PTTG1, RAMP2, RRM2, TPX2, UBE2C

Column: mmc6.xlsx-DE_LISTS-H1-EC1
Genes (556): A2M, ABCG1, ABTB3, ACE, ACER2, ACKR3, ACSS1, ACYP2, ADAM12, ADAMTS1, ADAMTS5, ADAMTSL2, ADCY1, ADCY4, ADM, ADORA2A, AGAP4, AJAP1, AK4, AMPD3, ANGPTL4, ANKRD37, ANO9, ANTXR1, APCDD1, APOB, APOD, APOLD1, AQP1, ARHGEF10, ARHGEF37, ARID5A, ARID5B, ARK2C, ARL15, ARL4C, ARLN, ARRDC3, ARSD, ARSF, ASAH1, ASB2, ATF3, ATG14, ATOSA, ATP2A3, ATP5MF-PTCD1, ATP8A1, B3GNT5, BAALC, BCAN, BCL2, BCL2L11, BCL6B, BMF, BNIP3, BNIP3L, BORCS8-MEF2B, BRSK2, BTG1, BTNL9, C11orf96, C14orf132, C16orf89, C1QTNF5, C1RL, C1orf54, C3, C5AR2, C8orf44-SGK3, CA2, CACFD1, CACNA1C, CADM1, CASP12, CBFA2T3, CBLB, CBLN1, CBX2, CD200, CD24, CD248, CD276, CD300A, CD36, CD6, CD83, CD93, CDH26, CDH8, CELF6, CHST15, CITED4, CLCNKA, CLDN1, CLSTN3, CMPK2, CNIH3, COL15A1, COL21A1, COL7A1, CPE, CPT1A, CPXM1, CRACDL, CREBRF, CREM, CRMP1, CSF2RB, CSRNP1, CTSO, CTTNBP2, CX3CR1, CXCL16, CXCR4, CYB5D2, CYBA, CYP1A1, CYP1B1, CYSLTR1, CYTH4, DDIT4L, DENND2B, DENND6B, DEPP1, DEPTOR, DGKD, DHRS3, DHX32, DISP3, DLGAP1, DOCK11, DOCK8, DOK3, DPEP1, DPP4, DPP7, DPYSL3, DPYSL4, DUSP10, DYNC2H1, DYNLT5, DYRK3, EBF1, EBF3, ECM1, EDIL3, EDNRB, EEPD1, EFNB1, EFR3B, EGLN1, EGLN3, EGR1, EGR3, EMB, EMC10, EMCN, ENO2, EPHX4, EPOR, ESM1, ETS2, EXOC3L2, F2RL3, F3, FAM107B, FAM110A, FAM13B, FAM156B, FANK1, FAS, FBN1, FCGRT, FCMR, FGF12, FOLH1, FOSL2, FOXI2, FRAS1, FRMPD2, FSTL4, FUCA1, GABRE, GABRQ, GALNT18, GJD3, GNG2, GNG7, GOLGA8A, GOLGA8B, GPC6, GPIHBP1, GPR68, GPRIN3, GRAMD1A, GRB10, GREB1, GRIK2, GRM2, GRPEL2, GSN, GTF2IRD2B, GUCY1A2, HAVCR2, HDAC5, HDAC9, HEY1, HEY2, HIC1, HIPK2, HLA-B, HLA-DQB1, HLX, HMCN1, HPGD, HSPA12A, HSPA12B, HTRA1, ICAM1, ICOSLG, ID2, IFI27L2, IFIT3, IGF2R, IGFBP3, IL32, IL3RA, IL4I1, ILDR2, INHBB, INSR, INSYN1, IPCEF1, IRF2BPL, IRS1, ISG20, ISLR2, ISM1, ITGA11, ITGA8, ITGB3, ITM2B, ITPKB, IVNS1ABP, JCAD, JUNB, KBTBD11, KCNA5, KCNE3, KCNK1, KCNK5, KCNN1, KCNN3, KCNQ1, KCNQ3, KDM3A, KDM6B, KIAA1217, KITLG, KLF10, KLF2, KLHL14, KLHL5, KLK6, LAYN, LBH, LCN15, LDLRAD4, LFNG, LGR4, LOXHD1, LPAR6, LRATD1, LRP1, LRRC32, LRRC49, LTBP1, LXN, LY6H, LYSMD2, LYVE1, MAFK, MAP3K7CL, MAPK11, MAPK13, MCF2L, MEF2A, MEGF6, MEX3B, MFAP3L, MFRP, MFSD6, MGST2, MLF1, MMP11, MMP2, MMP9, MNMIP1, MST1, MT1E, MT1G, MT1X, MTARC1, MYCN, MYLIP, MYO1B, MYO1E, MYO5C, NCALD, NCKAP5, NDRG1, NDRG2, NEDD4L, NEDD9, NEO1, NEURL1B, NFKB2, NHERF2, NID2, NLRC5, NOS2, NOVA2, NOX4, NPAS2, NPTX2, NR1D1, NR4A1, NR4A3, NREP, NRIP1, OBSL1, OXTR, P2RY11, P2RY2, P4HA1, P4HA2, PBXIP1, PCDH12, PCDH17, PCDHA10, PCDHA12, PCDHGA10, PCDHGA9, PCDHGB1, PCDHGB6, PCDHGB7, PCSK6, PDE2A, PDE4C, PDE6G, PDE7B, PDGFA, PDGFB, PGM1, PHLDB1, PIK3R6, PIPOX, PLA2G4C, PLEKHA1, PLEKHG1, PLIN5, PLPP2, PLPP3, PLVAP, PLXNA2, PLXNB1, PODXL, POU4F2, PPARGC1A, PPFIA4, PPM1H, PPP1R15A, PPP2R2C, PRDM1, PRG2, PRRG3, PSD3, PTCHD1, PTCHD4, PTGER3, PTP4A3, PTPN6, PTPN7, PTPRG, PTPRM, PXDC1, RAMP2, RAPGEF1, RAPGEF4, RARG, RASD1, RASGRF2, RASGRP2, RASGRP3, RBP1, RCAN2, RCBTB2, RCSD1, RELB, RELT, RENBP, RFLNB, RGCC, RGL1, RGS16, RHPN1, RIMKLA, RND1, RND3, RNF122, RNF150, RNF157, RNF19A, ROBO1, ROBO4, RORA, RPS10-NUDT3, RPS6KA2, RRAGD, RTN4RL1, SACK1H, SAMD9L, SAMTOR, SBK1, SCAMP5, SCN3B, SCN4B, SDCBP2, SEMA3C, SEMA5B, SEMA6D, SEMA7A, SERP2, SERPINI1, SFMBT2, SH2D4B, SHC2, SHF, SIK1, SIRPA, SIRPB2, SKIL, SLC12A7, SLC16A3, SLC16A6, SLC1A1, SLC22A23, SLC23A2, SLC49A3, SLC67A1, SLC6A17, SLC8A3, SLC9A9, SLFN5, SMAD3, SMARCA2, SMN1, SMOC1, SNAI2, SNED1, SNTB1, SOCS2, SOD2, SORT1, SOX11, SP6, SPAG4, SPDYE6, SPG7, SPRED1, SPRED2, SPRY1, SPRY4, SPTA1, SSH1, SSUH2, ST3GAL6, ST6GAL2, ST8SIA4, STAP2, STC1, STC2, STIM2, STING1, STK32C, STX11, SULT1C4, SVIL, SYBU, TBC1D3F, TBC1D3H, TBXAS1, TCF4, TCIM, TCN2, TCP11L2, TDRP, TEX101, TEX264, TEX9, TGFA, TGFBR1, TIPARP, TLE2, TLE6, TMC7, TMC8, TMEM132B, TMEM151B, TMEM178A, TMEM233, TMEM235, TMEM255B, TMEM26, TMEM37, TMEM45A, TMEM51, TMEM86A, TMOD2, TNFAIP2, TNFAIP3, TNFRSF25, TNFRSF4, TNFSF10, TNS1, TNXB, TP53I11, TRAF6, TRIB2, TSC22D1, TSPAN11, TSPAN2, TTYH2, UBASH3B, UBE2J1, UNC13A, UNC5B, USP31, USP6, VEGFA, VGLL4, VLDLR, VPS37B, VWCE, XYLT1, YIPF1, YPEL1, YPEL4, ZAP70, ZC3H12C, ZFHX3, ZNF436, ZNF469, ZNF853, ZP2

Column: mmc6.xlsx-DE_LISTS-Unnamed_8
Genes (537): AARS1, ABCC4, ABCG2, ACACA, ACAT2, ACLY, ACOT1, ACP5, ACSL3, ACSS2, ADAMTS12, ADAMTS18, ADAMTSL1, ADGRG6, ADISSP, ADK, ADORA2B, AFAP1L2, AGPAT2, AK7, ALDH1B1, ALDH6A1, AMOTL2, ANKRD1, ANKRD18B, ANLN, ANP32B, ANXA1, APOBEC3B, ARHGAP11A, ARHGAP22, ARHGAP24, ARSJ, ASF1B, ASPM, ATAD2, ATAD5, ATIC, AUNIP, AURKA, AURKB, AXL, BAG2, BCL2L12, BEND4, BIRC5, BLM, BMP4, BMP6, BNC2, BOP1, BRCA1, BRCA2, BTN3A2, BUB1, BUB1B, C12orf75, C18orf54, C21orf58, C2CD2, CAD, CAVIN2, CBS, CCDC102B, CCL2, CCN1, CCN2, CCNA2, CCNB1, CCNB2, CCNF, CCR10, CD274, CD44, CDC20, CDC25A, CDC25B, CDC25C, CDC45, CDC6, CDCA2, CDCA3, CDCA5, CDCA7, CDCA7L, CDCA8, CDHR1, CDK1, CDKN3, CDT1, CENPA, CENPE, CENPF, CENPH, CENPI, CENPK, CENPM, CENPN, CENPU, CENPV, CENPW, CEP128, CEP55, CEP78, CEP85, CGN, CGNL1, CHAF1A, CHAF1B, CHEK2, CHN1, CHTF18, CIDEA, CIP2A, CIT, CKAP2, CKAP2L, CKS1B, CKS2, CLSPN, CMKLR1, CMSS1, CNTNAP2, CNTNAP3, COL25A1, COL8A1, COQ2, CSE1L, CTNNAL1, CYP51A1, DARS2, DCLK1, DDAH1, DDIAS, DEPDC1, DEPDC1B, DHCR24, DHCR7, DHRS11, DIAPH3, DKK1, DLGAP5, DNA2, DNAJC6, DPYD, DTL, DTYMK, E2F1, E2F8, EBNA1BP2, EBP, EDN1, EEF2KMT, EFEMP1, EHD2, EIF3CL, EIF5A, ELOVL6, EME1, ENTPD3, EPB41L3, EPHA4, EPHB2, ERBB2, ERCC6L, ESCO2, ESPL1, EVA1C, EXO1, F2RL2, FABP3, FADS1, FADS2, FAM111B, FAM78A, FANCA, FANCD2, FANCG, FANCI, FARSB, FASN, FBN2, FDFT1, FEN1, FGFBP3, FGFR4, FIGN, FILIP1L, FIRRM, FJX1, FKBP4, FLNC, FLRT2, FOXM1, FSBP, FZD1, G0S2, GCNT4, GGH, GIMAP1, GIMAP1-GIMAP5, GINS1, GINS2, GINS4, GJA5, GMNN, GMPPB, GNB3, GPRASP2, GRB14, GREB1L, GRIA1, GRIK4, GSTT2, GTSE1, H2AX, HASPIN, HAUS8, HELLS, HJURP, HMBS, HMGA1, HMGB2, HMGCR, HMGCS1, HMMR, HPDL, HROB, HSD17B7, HSPA2, HSPA5, HSPD1, HYI, IARS1, ID1, IFRD2, IL17RE, IL21R, IL33R, IMPDH2, INCENP, INSIG1, IQGAP3, ITPR2, ITSN1, JPH2, KCNAB1, KCND2, KCNG1, KCTD12, KDELR3, KIF11, KIF14, KIF15, KIF18A, KIF18B, KIF20A, KIF20B, KIF22, KIF23, KIF24, KIF2C, KIF4A, KIFC1, KISS1, KLHL23, KNL1, KNSTRN, KPNA2, KRT8, LCTL, LDLR, LHX6, LINGO1, LIPG, LMNB1, LMNB2, LPAR5, LPL, LRP8, LSS, LTBP2, LY75-CD302, LZTS1, MAD2L1, MAP1A, MAP7D3, MARCHF4, MASTL, MBOAT1, MCM10, MCM2, MCM3, MCM4, MCM5, MCM7, MCUB, ME1, MEIS1, MELK, MGLL, MGST1, MICB, MKI67, MMAB, MSMO1, MTFR2, MTHFD1, MTUS1, MVD, MVK, MYBL2, MYC, MYEOV, MYO7A, MYOF, MYOZ2, MYRIP, NAV3, NCAM1, NCAPD2, NCAPD3, NCAPG, NCAPG2, NCAPH, NDC1, NDC80, NDUFC2-KCTD14, NEIL3, NEK2, NME1, NNMT, NOG, NOP16, NOTCH2, NPM3, NR2F2, NRGN, NSD2, NSDHL, NTSR1, NUAK1, NUDT1, NUDT8, NUF2, NUP107, NUSAP1, OAF, ODC1, OGFRL1, OIP5, OLFML3, ORC6, OXCT1, P2RX4, PALMD, PARPBP, PBK, PCDH7, PCLAF, PCYT2, PDE4DIP, PDGFRL, PDIA4, PEG10, PFAS, PHF19, PHGDH, PIF1, PIMREG, PITPNM3, PKMYT1, PLA2G3, PLK1, PLK4, PLSCR4, PMP22, PNPLA3, POC1A, POGLUT3, POLA2, POLD2, POLE, POLE2, POLQ, PPA1, PPIF, PPIH, PRC1, PRR11, PRRX1, PRTG, PSAT1, PSMC3IP, PSMG4, PSRC1, PTCD1, PTPN13, PTPRF, PTTG1, PTX3, PUS7, PYCR1, QPCTL, RACGAP1, RAD51, RAD51AP1, RAD54B, RAD54L, RANBP1, RASGEF1A, REC8, RECQL4, RFC4, RFC5, RGPD6, RMI2, RNASEH2A, RNF152, RPL39L, RRM1, RRM2, RUNX1T1, RUVBL1, SACK1D, SAPCD2, SCARB1, SCD, SDF2L1, SEPTIN6, SERF1A, SESN3, SGO1, SGO2, SHB, SHCBP1, SHMT1, SKA1, SKA3, SLC20A1, SLC25A1, SLC25A10, SLC26A9, SLC29A2, SLC38A5, SLC43A2, SLC6A9, SMC4, SMN2, SNCA, SNCAIP, SNRPA, SNRPA1, SORBS2, SP110, SPAG5, SPATS2L, SPC24, SPIN4, SPOCD1, SRGN, SRM, STAC, STEAP1, STEAP2, STIL, STK17B, STK26, SUCNR1, SUV39H1, SYDE2, TACC3, TBC1D3, TBC1D31, TCF19, TCOF1, TDRKH, TEDC1, TEDC2, TENT5B, TFPI2, TGFBR3, TGM2, THBS1, THOP1, THSD7A, TICRR, TIMELESS, TINAGL1, TK1, TKT, TLR4, TM7SF2, TMEM200B, TMEM97, TMPO, TNFSF15, TNIK, TONSL, TOP2A, TPX2, TRAIP, TRAP1, TRIM14, TRIP13, TROAP, TTF2, TTK, TTLL4, TUBA1B, TUBA1C, TUBB, TUBB4B, TUBG1, TXNDC5, TXNRD2, TYMS, UAP1, UBA7, UBE2C, UBE2S, UBE2T, UCP2, UHRF1, UTP20, VAT1L, WDHD1, WDR4, WDR62, WDR76, XBP1, YARS1, ZNF185, ZNF367, ZNG1E, ZWILCH, ZWINT

Column: mmc6.xlsx-DE_LISTS-Unnamed_9
Genes (554): A2M, ABCA9, ABCG1, ACAP3, ACE, ACKR3, ACSS1, ADAM12, ADAM28, ADAMTS5, ADAMTS7, ADAMTSL2, ADCY1, ADCY4, ADM, ADRA1D, AGAP1, AGFG2, AHRR, AJAP1, AK4, ALPL, AMPD3, AMY2B, ANGPTL2, ANKRD37, ANTXR1, APCDD1, APOB, APOD, AQP1, ARHGAP4, ARHGAP44, ARHGEF10, ARHGEF37, ARID5A, ARID5B, ARK2C, ARL15, ARL4C, ARSA, ARSD, ARSF, ATG14, ATG16L2, ATOSA, ATP2A3, AVPR2, B3GNT5, BAALC, BAIAP3, BATF2, BCL2, BCL2L11, BCL6B, BMF, BMP3, BRSK2, BTG1, BTNL9, C11orf96, C14orf132, C16orf89, C1QTNF5, C1RL, CA11, CA2, CACFD1, CACNG7, CACNG8, CADM1, CADM4, CAPN12, CASP12, CBFA2T3, CBLN1, CBX2, CCDC184, CCDC40, CCL22, CD1D, CD200, CD24, CD248, CD276, CD300A, CD36, CD6, CD93, CDC42BPG, CDH26, CDH8, CEACAM19, CELF6, CFAP161, CHODL, CHRM3, CHRNA3, CHST1, CHST15, CIART, CIMAP1B, CITED4, CKB, CLCNKA, CLDN1, CLK1, CMPK2, CMTM2, CNIH3, CNMD, COL11A2, COL15A1, COL21A1, COL24A1, COL6A2, COL7A1, CPT1A, CPXM1, CPXM2, CRACDL, CREM, CRMP1, CSAD, CSF2RB, CTTNBP2, CX3CR1, CXCR4, CYBA, CYP1A1, CYSLTR1, CYTH4, DENND2B, DENND6B, DEPP1, DEPTOR, DGKD, DGKE, DHX32, DIO3, DISP3, DLGAP1, DOCK8, DOK3, DPEP1, DPP4, DPP7, DPYSL3, DPYSL4, DRC1, DRC11, DUSP10, DUSP8, DYNLT5, DYRK3, EBF1, EBF3, ECM1, EDNRB, EEPD1, EFNB1, EFR3B, EGFL8, EGLN1, EGLN3, EMCN, EPHA7, EPHX4, EPOR, ERN2, ESM1, ETS2, EXOC3L2, F2RL3, FAM110A, FAM167B, FANK1, FBN1, FBXO32, FCMR, FER1L6, FMNL3, FOLH1, FOSL2, FOXI2, FOXJ1, FRAS1, FSTL4, FUCA1, FZD10, GABRA3, GABRD, GABRE, GABRQ, GALNT18, GAS1, GFM1, GNG2, GNG7, GOLGA6L10, GOLGA7B, GOLGA8A, GPC6, GPIHBP1, GPR68, GPR75-ASB3, GPRIN3, GREB1, GRIK2, GRM2, GRPEL2, GSN, GTF2IRD2B, GUCY1A2, HDAC5, HEY1, HEY2, HIC1, HIPK2, HLA-A, HLA-B, HLA-DQB1, HLX, HMCN1, HPGD, HSF4, HSPA12B, HTRA1, ICAM1, ICOSLG, ID2, IDUA, IGF2R, IGFBP3, IGLL1, IL3RA, ILDR2, INHBB, INSR, INSYN1, IPCEF1, IQSEC1, IRS1, ISL2, ISLR2, ISM1, ITGA2B, ITGB3, ITM2A, IVNS1ABP, JMJD7-PLA2G4B, JUNB, KALRN, KANK2, KBTBD11, KCNA5, KCNE3, KCNJ12, KCNN1, KCNQ1, KCNQ3, KDM6B, KIAA1217, KITLG, KLF10, KLF12, KLF2, KLHL14, KRT17, LBH, LFNG, LGR4, LMCD1, LOXHD1, LRATD1, LRP1, LRP5, LRRC32, LTBP1, LUM, LY6H, LYVE1, MAF, MAFK, MAMLD1, MAPK11, MAPK13, MATCAP1, MCF2L, MEF2A, MEGF6, MEX3B, MFAP3L, MFRP, MFSD6, MICALL2, MLF1, MMP11, MMP2, MMP25, MMP9, MNMIP1, MROH7, MST1, MYCN, MYF6, MYL4, MYLIP, MYO5C, NCALD, NCKAP5, NDRG1, NDRG2, NEDD4L, NEDD9, NEIL1, NETO2, NEURL1B, NHERF2, NID2, NLRC3, NLRC5, NOS2, NOVA2, NOX4, NPAS2, NPFF, NPTX2, NR4A1, NR4A3, NREP, NWD1, OBSL1, OVGP1, OXTR, P2RY2, PBXIP1, PCDH12, PCDH17, PCDHA10, PCDHA11, PCDHA5, PCDHGB1, PCDHGB6, PCSK6, PDE2A, PDE4C, PDE6G, PDE7B, PDGFA, PDGFB, PER2, PEX11G, PGAM2, PHLDB1, PIK3R6, PIPOX, PITPNM2, PKD1L1, PLA2G4C, PLEKHG5, PLPP2, PLPP3, PLVAP, PLXNB1, PNMA8B, PNPLA7, PODXL, PPARGC1A, PPBP, PPFIA4, PPM1H, PPP2R2C, PPP2R5B, PRDM1, PRG2, PRICKLE1, PRICKLE4, PRND, PRRG3, PRSS1, PRSS2, PRSS3, PSD3, PTCHD1, PTGER3, PTP4A3, PTPN6, PTPN7, PTPRM, PXDC1, RAB37, RAMP2, RAPGEF3, RAPGEF4, RARG, RASAL3, RASD1, RASGRF2, RASGRP2, RASGRP3, RBP1, RCAN2, RCBTB2, RCSD1, RELT, RENBP, RFLNB, RFX8, RGCC, RGL1, RHPN1, RNASE1, RND3, RNF122, RNF125, RNF150, RNF157, RNF19A, ROBO4, RORA, RPS10-NUDT3, RPS6KA2, SACK1H, SAMD9L, SARM1, SBK1, SCN3B, SCN8A, SDCBP2, SEC31B, SEMA3C, SEMA5B, SEMA6D, SEMA7A, SERP2, SERPINI1, SEZ6L2, SFMBT2, SGIP1, SH2D4B, SHC2, SHC3, SIK1, SIRPB2, SKIL, SLC12A7, SLC22A1, SLC23A2, SLC49A3, SLC6A17, SLC8A3, SLC9A9, SLFN5, SMARCA2, SMN1, SNAI2, SNTB1, SOCS2, SOD2, SORCS1, SORCS3, SOX11, SOX8, SP6, SPAG4, SPDYE6, SPOCK2, SPRED2, SPRY1, SPRY4, SPTA1, SSUH2, ST6GAL2, ST8SIA4, STAP2, STARD9, STC1, STC2, STIM2, STING1, STK32C, STX11, SULT1C4, SV2B, SYBU, SYCP2L, SYT13, TBC1D3F, TBXA2R, TBXAS1, TCIM, TCP11L2, TDRP, TEAD3, TEX101, TEX264, TGFA, TGFBR1, TLE2, TLE6, TMC7, TMC8, TMEFF1, TMEM117, TMEM132B, TMEM151B, TMEM178A, TMEM235, TMEM255B, TMEM37, TMEM51, TMEM74B, TMEM86A, TMOD2, TNFAIP2, TNFAIP3, TNFRSF25, TNFRSF4, TNFSF10, TNS1, TP53I11, TRAF6, TRIB2, TSHZ3, TSNAXIP1, TSPAN2, TSPAN7, TSSK3, TTLL3, TTYH2, UBE2J1, UNC13A, UNC5B, UPK3BL1, USP31, USP6, VANGL2, VEGFA, VGLL4, VSIR, VWA5B2, VWCE, WDR86, XYLT1, YIPF1, YPEL1, YPEL4, ZAP70, ZFHX3, ZNF117, ZNF469, ZNF503, ZP2

Column: mmc6.xlsx-DE_LISTS-Unnamed_10
Genes (619): ABCC4, ABCG2, ACACA, ACAT2, ACLY, ACOT1, ACOT2, ACP5, ACSF2, ACSL3, ACSS2, ACTN1, ADAMTS12, ADAMTS18, ADAMTS9, ADAMTSL1, ADGRG6, ADISSP, ADK, ADORA2B, AFAP1L2, AGPAT2, AHNAK2, AIF1L, AK7, AKAP12, ALCAM, ALDH1B1, ALDH6A1, AMOTL2, ANK2, ANKRD1, ANLN, ANO4, ANP32B, ANXA1, APLNR, APOBEC3B, APOBEC3C, APOBEC3G, APOL2, ARHGAP11A, ARHGAP22, ARHGAP24, ARSJ, ASF1B, ASPM, ATAD2, ATIC, ATP1A1, ATP5MC1, ATP8B1, AURKA, AURKB, AXL, B4GALT6, BAG2, BCL9L, BEND4, BHLHE41, BIRC5, BLM, BLVRA, BMP4, BMP6, BNC2, BORA, BRCA1, BRCA2, BRI3BP, BUB1, BUB1B, C12orf75, C1orf226, C21orf58, C2CD2, CABYR, CAND2, CARD6, CAV1, CAVIN2, CBR3, CBS, CCDC102B, CCDC3, CCDC81, CCL2, CCN1, CCN2, CCNA2, CCNB1, CCNB2, CCNF, CCR10, CD274, CD44, CD68, CDC20, CDC25A, CDC25C, CDC45, CDC6, CDCA2, CDCA3, CDCA5, CDCA7L, CDCA8, CDCP1, CDHR1, CDK1, CDKN3, CDT1, CENPA, CENPE, CENPF, CENPH, CENPI, CENPK, CENPM, CENPU, CENPV, CENPW, CEP128, CEP55, CGN, CGNL1, CHAC2, CHAF1A, CHAF1B, CHEK2, CHN1, CHN2, CHTF18, CIDEA, CIP2A, CISD1, CIT, CKAP2, CKAP2L, CKS1B, CKS2, CMKLR1, CMSS1, CNTNAP2, CNTNAP3, CNTNAP3B, COL25A1, COQ2, COTL1, CPED1, CPS1, CPVL, CSE1L, CSF1, CTNNAL1, CYP51A1, DARS2, DCLK1, DDAH1, DDIAS, DEPDC1, DEPDC1B, DHCR24, DHCR7, DHFR, DHRS11, DIAPH3, DKK1, DKK3, DLGAP5, DNAJC6, DOCK7, DPYD, DTL, DTYMK, E2F1, E2F8, EBNA1BP2, EBP, EDN1, EFEMP1, EHD2, EIF3CL, EIF5A, ELOVL4, ELOVL6, EME1, ENDOD1, ENTPD3, EPB41L3, EPHA4, EPHB2, ERAP1, ERBB2, ERCC6L, ERG28, ESCO2, ESPL1, ESR2, EVA1C, EXO1, EXOC6, F2R, F2RL1, F2RL2, FABP3, FABP4, FADS1, FADS2, FAM107A, FAM111B, FANCA, FANCB, FANCD2, FANCG, FANCI, FARSB, FASN, FBLN1, FBN2, FDFT1, FEN1, FGF13, FGFBP3, FHL1, FILIP1L, FKBP4, FLNC, FLRT2, FOXM1, FOXP4, FSBP, FZD1, G0S2, GAL, GCAT, GCNT4, GDA, GFPT2, GGH, GIMAP1-GIMAP5, GINS1, GINS2, GINS4, GJA5, GLDC, GMNN, GNE, GNG12, GPRASP2, GRB14, GREB1L, GRIK4, GTSE1, H2AX, HACD1, HASPIN, HAUS8, HELLS, HES5, HJURP, HMGA1, HMGB2, HMGCR, HMGCS1, HMGN2, HMMR, HPRT1, HROB, HSD17B7, HSPA2, HSPD1, HTR1D, HYI, IARS1, ID1, IDI1, IL17RC, IL17RE, IL31RA, IL33R, IMPDH2, INCENP, INSIG1, IQGAP3, ITPR2, ITSN1, JPH1, JPH2, KCNAB1, KCND2, KCNG1, KDELR3, KIF11, KIF14, KIF15, KIF18A, KIF18B, KIF20A, KIF20B, KIF22, KIF23, KIF24, KIF2C, KIF4A, KIFC1, KISS1, KNL1, KNSTRN, KPNA2, KRT8, LAMB3, LDLR, LGALS1, LHX6, LIN28A, LINGO1, LIPG, LITAF, LMNA, LMNB1, LMNB2, LPIN1, LPL, LRBA, LRP11, LRP8, LRRC37A, LSS, LTBP2, LY6E, LY6K, LY75-CD302, LYL1, LZTS1, MAD2L1, MAN1C1, MAOA, MAP1A, MARCHF4, MASTL, MCM10, MCM2, MCM4, MCM5, MCM6, MCUB, ME1, MELK, MEST, MGLL, MGME1, MGST1, MKI67, MMAB, MMP17, MMRN1, MRC1, MSMO1, MT2A, MTFR2, MTHFD1, MTHFD2, MTUS1, MVD, MVK, MYBL2, MYC, MYEOV, MYO7A, MYOF, MYOZ2, MYRIP, NAV3, NBPF4, NCAM1, NCAPD2, NCAPD3, NCAPG, NCAPG2, NCAPH, NCR3LG1, NDC1, NDC80, NDUFC2-KCTD14, NEIL3, NEK2, NET1, NFATC2, NHSL2, NIPSNAP1, NME1, NNMT, NOG, NOTCH2, NPM3, NQO2, NR1H3, NR2F2, NRGN, NSDHL, NT5E, NTSR1, NUAK1, NUDT1, NUDT8, NUF2, NUP107, NUP37, NUSAP1, OAF, OCIAD2, ODAD2, ODC1, OIP5, OLFML3, ORC1, ORC6, OXCT1, P2RX4, PAICS, PAK1, PALMD, PARD3, PARPBP, PBK, PCBD1, PCDH7, PCGF5, PCLAF, PCYT2, PDGFRL, PDZD2, PEG10, PFAS, PHF19, PHGDH, PIF1, PIMREG, PIR, PITPNM3, PKMYT1, PLA2G3, PLK1, PLK4, PLSCR4, PMP22, PNPLA3, POC1A, POGLUT3, POLD2, POLE2, POLQ, POLR1E, PPA1, PPIF, PRC1, PRKACB, PRR11, PRRX1, PRTG, PSAT1, PSMG4, PSRC1, PTPN13, PTPRF, PTPRN2, PTTG1, PTX3, PUS7, PYCR1, PYGL, QPRT, RACGAP1, RAD51, RAD51AP1, RAD54B, RAD54L, RANBP1, RASGEF1A, RBM47, RCCD1, RECQL4, RFC3, RGS4, RIGI, RMI2, RNASEH2A, RNF152, RPL22L1, RPL39L, RRM1, RRM2, RTN4R, RUMY4, RUNX1T1, RUVBL1, SACK1D, SAPCD2, SCARB1, SCD, SCUBE1, SDCBP, SDF2L1, SELE, SELL, SEPTIN11, SEPTIN6, SERF1A, SERPINB9, SERPINE1, SESN3, SFMBT1, SFRP1, SGO1, SGO2, SGPP1, SHB, SHCBP1, SHMT1, SKA1, SKA3, SLC20A1, SLC25A1, SLC25A10, SLC26A9, SLC29A2, SLC43A2, SLC6A9, SMC4, SMIM10, SNCA, SNCAIP, SNRPA, SNRPA1, SORBS2, SP110, SP140L, SPAG5, SPATS2L, SPC24, SPIN4, SPOCD1, SPP1, SRGN, SRPX, STAC, STARD4, STBD1, STEAP1, STEAP2, STIL, STK17B, STK26, SUCNR1, SUV39H1, SYNPO, TACC3, TBC1D3, TBX18, TCF19, TDRKH, TEDC1, TENT5B, TFPI2, TGFBR3, TGM2, TGM3, THBS1, THSD7A, TICRR, TINAGL1, TK1, TKT, TLR4, TM7SF2, TMEM158, TMEM200B, TMEM88, TMEM97, TMPO, TNFRSF12A, TNFSF15, TNIK, TOP2A, TPX2, TRAIP, TRANK1, TRAP1, TRIM6-TRIM34, TRIM71, TRIP13, TROAP, TSPO, TTF2, TTK, TUBA1B, TUBA1C, TXNDC5, TXNRD2, TYMS, UAP1, UBA7, UBE2C, UBE2S, UBE2T, UCP2, UHRF1, USP18, VAMP5, VAMP8, VAT1L, WDHD1, WDR4, WDR62, WDR76, ZNF185, ZNF367, ZWINT

Column: mmc6.xlsx-DE_LISTS-Unnamed_11
Genes (573): ABCA9, ABCG1, ACAP3, ACE, ACKR3, ACSS1, ADAM12, ADAM19, ADAMTS5, ADAMTS7, ADAMTSL2, ADARB2, ADCY1, ADCY4, ADM, ADRA1D, AGAP1, AGAP4, AHRR, AJAP1, AK4, AMPD3, AMY2B, ANGPTL2, ANKRD37, ANTXR1, APCDD1, APOD, APOLD1, AQP1, ARHGAP4, ARHGAP44, ARHGAP6, ARHGEF10, ARHGEF3, ARHGEF37, ARHGEF40, ARID5A, ARID5B, ARK2C, ARL15, ARL4C, ARSA, ARSD, ARSF, ASAH1, ASXL3, ATG9B, ATOSA, ATP2A3, ATP8A1, B3GNT5, BAALC, BATF2, BCL11B, BCL2, BCL2L11, BCL6B, BMF, BMP3, BRSK2, BTG1, BTNL9, C11orf96, C14orf132, C16orf89, C1QTNF5, C1RL, CA11, CACFD1, CACNG7, CACNG8, CADM1, CADM4, CAMKK1, CAPN12, CASP12, CBFA2T3, CBLN1, CBX2, CCSER1, CD1D, CD200, CD24, CD248, CD276, CD300A, CD6, CD93, CDH26, CDH8, CDK5R1, CELF6, CHODL, CHRM3, CHRNA7, CHST1, CHST15, CHSY3, CITED4, CLDN1, CLHC1, CMPK2, CMTM2, CNIH3, CNMD, COL15A1, COL1A1, COL21A1, COL3A1, COL6A2, COL6A3, COL7A1, COMMD3-BMI1, CPT1A, CPXM1, CPXM2, CRACDL, CREB5, CREM, CRMP1, CSF2RB, CSGALNACT1, CSNK2A3, CTAGE4, CTTNBP2, CX3CR1, CXCR4, CYBA, CYP1A1, CYP1B1, CYSLTR1, CYTH4, DACH1, DENND1B, DENND2B, DENND6B, DEPP1, DEPTOR, DGKD, DGKE, DHRS3, DHX32, DIO3, DISP3, DLGAP1, DNAJC25-GNG10, DOCK11, DOCK8, DOCK9, DOK3, DPEP1, DPP4, DPP7, DPYSL3, DPYSL4, DRC1, DUSP10, DUSP16, DUSP8, DYNC2H1, DYNLT5, DYRK3, EBF1, EBF3, ECM1, EDNRB, EEPD1, EFNB1, EFR3B, EGFL8, EGLN3, EMCN, EMILIN2, EPHA7, EPHB1, EPHX4, EPOR, ESM1, ETS2, EVA1B, EXOC3L2, F2RL3, FAM110A, FANK1, FBN1, FCMR, FER1L6, FMN1, FMNL3, FOLH1, FOSL2, FOXC1, FOXI2, FOXJ1, FOXP2, FRAS1, FSTL4, FUCA1, GABRA3, GABRE, GABRQ, GALNT18, GAS1, GAS2L3, GFM1, GNG2, GNG7, GOLGA6L10, GOLGA7B, GPC6, GPIHBP1, GPR68, GPRIN3, GREB1, GRIK2, GRM2, GRPEL2, GSN, GUCY1A2, HBE1, HBG2, HBZ, HDAC5, HEY2, HHIP, HIC1, HIPK2, HLA-A, HLA-B, HLA-DQB1, HLX, HMCN1, HOXD1, HOXD8, HPGD, HSF4, HSPA12B, HTRA1, ICAM1, ICOSLG, ID2, IDUA, IFIT3, IGF2R, IGFBP3, IL24, IL3RA, ILDR2, INHBB, INSR, INSYN1, IPCEF1, IQSEC1, IRF2BPL, IRS1, ISL2, ISLR2, ISM1, ITGA4, ITM2A, ITPKB, IVNS1ABP, JCAD, JPH3, KALRN, KBTBD11, KCNA5, KCNJ12, KCNK1, KCNN1, KCNQ1, KCNQ3, KDM6B, KIAA1217, KIT, KITLG, KLF12, KLF2, KLF5, KLHL14, KLHL29, KRT17, LAMA4, LARGE1, LBH, LFNG, LGR4, LMCD1, LOXHD1, LRATD1, LRMDA, LRP1, LRP5, LRRC32, LTBP1, LUM, LY6H, LYPD5, LYVE1, MAF, MAMLD1, MAPK11, MAPK13, MAST1, MATCAP1, MCF2L, MEF2A, MEGF6, MEX3B, MFAP3L, MFRP, MFSD6, MICALL2, MMP11, MMP2, MMP25, MMP9, MST1, MYL4, MYLIP, MYO5C, NBEA, NCALD, NCKAP5, NDRG2, NEDD4L, NEDD9, NEIL1, NEK10, NETO2, NEURL1B, NHERF2, NID2, NLRC3, NLRC5, NOS2, NOVA2, NOX4, NPAS2, NPFF, NPTX2, NR4A1, NR4A3, NREP, NRIP1, NRP1, NYNRIN, OBSL1, OXTR, P2RY2, PBX1, PBXIP1, PCDH12, PCDH17, PCDHA12, PCDHA4, PCDHGA10, PCDHGB6, PCSK6, PDE1C, PDE2A, PDE4C, PDE7B, PDGFA, PDGFB, PDGFD, PEX11G, PGAM2, PHLDB1, PIK3R6, PITPNM2, PLA2G4C, PLBD1, PLEKHA1, PLEKHG1, PLEKHG5, PLPP2, PLPP3, PLVAP, PLXNB1, PNPLA7, PODXL, PPARGC1A, PPM1H, PPP2R2C, PPP2R5B, PRDM1, PRG2, PRICKLE1, PRICKLE4, PRND, PRRG3, PRSS1, PRSS2, PRSS3, PSD3, PTBP2, PTCHD1, PTGER3, PTP4A3, PTPN6, PTPRM, PTPRU, PXDC1, RAB37, RAI2, RAMP2, RAPGEF3, RAPGEF4, RARG, RASAL3, RASD1, RASGRF2, RASGRP2, RASGRP3, RBP1, RCAN2, RELT, RENBP, RFLNB, RFX8, RGCC, RGL1, RGPD2, RHPN1, RND3, RNF122, RNF125, RNF157, RNF19A, ROBO1, ROBO4, ROR1, RORA, RPS10-NUDT3, RPS6KA2, RTN4RL1, S1PR2, SACK1H, SAMD9L, SBK1, SCAMP5, SCN3B, SCN8A, SEC31B, SEMA3C, SEMA5B, SEMA6D, SEMA7A, SERP2, SERPINI1, SESTD1, SEZ6L2, SFMBT2, SH2D4B, SH3PXD2A, SHC2, SHC3, SIK1, SKIL, SLC12A7, SLC16A2, SLC16A6, SLC22A1, SLC23A2, SLC27A3, SLC45A3, SLC49A3, SLC4A4, SLC6A17, SLC8A3, SLC9A9, SLCO5A1, SLFN5, SMARCA2, SMN1, SNAI2, SNTB1, SOCS2, SORCS1, SOX11, SOX8, SP6, SPDYE6, SPOCK2, SPRED1, SPRED2, SPRY1, SPRY4, SPTA1, SSH1, SSUH2, ST6GAL2, ST8SIA4, STAP2, STARD9, STC1, STIM2, STING1, STK32B, STK32C, STX11, SULT1C4, SV2B, SYBU, SYCP2L, SYT11, SYT13, TBC1D3F, TBXA2R, TBXAS1, TCIM, TCP11L2, TDRP, TEAD3, TENT5A, TEX101, TEX264, TG, TGFBI, TGFBR1, TLE2, TLE6, TMC7, TMC8, TMEFF1, TMEM132B, TMEM151B, TMEM178A, TMEM235, TMEM255B, TMEM37, TMEM51, TMEM86A, TMOD2, TNFAIP2, TNFRSF25, TNFRSF4, TNFSF10, TNS1, TNXB, TP53I11, TRAF6, TRIB2, TSHZ3, TSPAN2, TSPAN7, TTYH2, TUBA4A, UNC13A, UNC5B, USP31, USP6, VANGL2, VSIR, VWA5B2, WDR86, WT1, XIRP1, XKR4, XYLT1, YIPF1, YPEL1, YPEL4, ZAP70, ZBTB47, ZFHX3, ZNF117, ZNF25, ZNF469, ZNF503, ZP2

Column: mmc6.xlsx-DE_LISTS-Unnamed_12
Genes (570): ABCC4, ABCG2, ACACA, ACAT2, ACLY, ACOT1, ACOT2, ACP5, ACSL3, ACSS2, ACTN1, ACYP1, ADAMTS12, ADAMTS18, ADAMTSL1, ADGRG6, ADISSP, ADK, ADORA2B, AGPAT2, AIF1L, AKAP12, ALDH6A1, AMOTL2, ANK2, ANKRD1, ANLN, ANO4, ANP32B, ANXA1, APLNR, APOBEC3B, APOBEC3C, APOC1, APOL2, APOO, ARHGAP11A, ARHGAP22, ARHGAP24, ARSJ, ASF1B, ASPM, ATAD2, ATIC, ATP5MC1, ATP8B1, AURKA, AURKB, AXL, BAG2, BEND4, BIRC5, BLM, BLVRA, BMP4, BMP6, BOLA3, BRCA1, BRCA2, BUB1, BUB1B, C12orf75, C21orf58, C2CD2, CALM2, CAMK1G, CARD6, CAV1, CAVIN2, CBR1, CBS, CCDC102B, CCDC81, CCL2, CCN1, CCN2, CCNA2, CCNB1, CCNB2, CCNE1, CCNF, CCR10, CD274, CD44, CD68, CDC20, CDC25A, CDC25C, CDC45, CDC6, CDCA2, CDCA3, CDCA4, CDCA5, CDCA8, CDCP1, CDHR1, CDK1, CDKN3, CDT1, CENPA, CENPE, CENPF, CENPH, CENPI, CENPK, CENPM, CENPU, CENPV, CENPW, CEP128, CEP55, CGN, CHAF1A, CHAF1B, CHN1, CHN2, CIDEA, CIP2A, CISD1, CIT, CKAP2L, CKS1B, CKS2, CLMB, CMKLR1, CMSS1, CNTNAP1, CNTNAP2, CNTNAP3, CNTNAP3B, COL25A1, COL8A1, COQ2, COQ3, COTL1, CPS1, CPVL, CSF1, CTNNAL1, CYGB, DARS2, DCLK1, DDAH1, DDIAS, DEPDC1, DEPDC1B, DHCR24, DHCR7, DHRS11, DIAPH3, DKK1, DLGAP5, DMD, DNPH1, DTL, DTYMK, E2F1, E2F8, EBNA1BP2, EBP, EDN1, EFEMP1, EGF, EGFLAM, EHD2, EIF3CL, ELOVL6, ENTPD3, EPB41L3, EPDR1, EPHA4, EPHB2, ERAP1, ERBB2, ERCC6L, ESCO2, ESPL1, EVA1C, EXO1, EXOC6, F2RL1, F2RL2, FABP3, FABP4, FADS2, FAM107A, FANCA, FANCB, FANCD2, FANCI, FARSB, FASN, FBLN1, FBN2, FBXO16, FDFT1, FEN1, FGF13, FGF2, FGFBP3, FILIP1L, FLNC, FLRT2, FOXM1, FOXP4, FSBP, FZD1, G0S2, GAL, GATA4, GCAT, GCNT4, GDA, GFPT2, GINS1, GINS2, GINS4, GJA5, GLDC, GMNN, GNG12, GPRASP2, GRAP2, GREB1L, GSTO1, GSTT2B, GTSE1, H2AX, HACD1, HASPIN, HDDC3, HELLS, HFE, HJURP, HMGA1, HMGB2, HMGCR, HMGCS1, HMGN2, HMMR, HPRT1, HROB, HSD17B2, HSD17B7, HSPA2, HSPD1, HYI, IARS1, ID1, IGFBP6, IL17RC, IL17RE, IL33R, IMPDH2, INCENP, INSIG1, IQGAP3, ITPR2, ITSN1, KCNAB1, KCNG1, KDELR3, KIF11, KIF14, KIF15, KIF18A, KIF18B, KIF20A, KIF20B, KIF22, KIF23, KIF2C, KIF4A, KIFC1, KISS1, KLHL23, KNL1, KNSTRN, KRT8, LAMB3, LCTL, LDLR, LGALS1, LHX6, LIN28A, LINGO1, LIPG, LITAF, LMNA, LMNB1, LMNB2, LPAR5, LPIN1, LPL, LRP8, LTBP2, LY6E, LY75-CD302, LZTS1, MAD2L1, MAGED4, MAP1A, MARCHF4, MASP1, MASTL, MBOAT1, MCM10, MCM2, MCM4, MCM5, MCM6, MCUB, MDK, ME1, MELK, MEST, MGLL, MGME1, MGST1, MICB, MITF, MKI67, MMAB, MMRN1, MRC1, MRPL14, MSMO1, MT2A, MTFR2, MTHFD1, MTHFD2, MTUS1, MVD, MVK, MYBL2, MYC, MYEOV, MYO7A, MYOF, MYOZ2, MYRIP, NACAD, NAV3, NBL1, NCAM1, NCAPD2, NCAPD3, NCAPG, NCAPG2, NCAPH, NCR3LG1, NDC80, NDUFC2-KCTD14, NEBL, NEIL3, NEK2, NHSL2, NIPSNAP1, NME1, NME1-NME2, NNMT, NOG, NOTCH2, NPM3, NR1H3, NR2F2, NRGN, NSDHL, NT5E, NTM, NTSR1, NUAK1, NUDT1, NUDT8, NUF2, NUP37, NUSAP1, OAF, ODAD2, ODC1, OIP5, OLFML3, ORC1, ORC6, P2RX4, PAICS, PALMD, PARD3, PARPBP, PBK, PCBD1, PCDH7, PCLAF, PCYT2, PDGFRL, PEG10, PHF19, PHGDH, PIF1, PIMREG, PIR, PITPNM3, PKMYT1, PLA2G3, PLGRKT, PLK1, PLK4, PLSCR4, PLTP, PNPLA3, POC1A, POGLUT3, POLA2, POLD2, POLE2, POLQ, PPA1, PPAN-P2RY11, PRC1, PRR11, PRRX1, PRTG, PSAT1, PSMG4, PSRC1, PTPN13, PTPRF, PTPRN2, PTTG1, PTX3, PUS7, PYCR1, PYGL, QPRT, RACGAP1, RAD51, RAD51AP1, RAD54B, RAD54L, RANBP1, RASGEF1A, RBM47, RECQL4, RGS4, RHOF, RMI2, RNASEH2A, RNF152, RNLS, RPL22L1, RPL39L, RRM1, RRM2, RUNX1, S100A2, SACK1D, SALL4, SAPCD2, SAT1, SCARB1, SCD, SCUBE1, SDCBP, SELE, SELL, SEPTIN11, SEPTIN6, SERF1A, SERPINB9, SFRP1, SGO2, SHB, SHCBP1, SHMT1, SKA1, SKA3, SLC20A1, SLC25A1, SLC25A10, SLC27A5, SLC29A2, SLC43A2, SMC4, SMIM10, SMN2, SNCA, SNCAIP, SNRPA, SORBS2, SORD, SP110, SP140L, SPAG5, SPATS2L, SPC24, SPIN4, SPOCD1, SPP1, SRGN, SRPX, STAC, STARD4, STEAP1, STIL, STK17A, STK26, SUCNR1, SUV39H1, SYDE2, SYNPO, TACC3, TCF19, TDRKH, TENT5B, TFEC, TFPI2, TGFBR3, TGM2, TGM3, THBS1, THSD7A, TICRR, TINAGL1, TK1, TKT, TLR4, TM4SF1, TM7SF2, TMEM100, TMEM158, TMEM200B, TMEM88, TMEM97, TNFRSF12A, TNFSF15, TOP2A, TPX2, TRAIP, TRIM14, TRIM71, TRIP13, TRNP1, TROAP, TRPV4, TSPO, TTF2, TTK, TUBA1B, TUBA1C, TXNDC5, TXNIP, TXNRD2, TYMS, UBA7, UBE2C, UBE2S, UBE2T, UCP2, UHRF1, USP18, VAMP5, VAMP8, VAT1L, VDAC1, WDHD1, WDR62, WDR76, ZNF185, ZWINT
